Paper: PMC6825885
Source: Rummagene, which extracts columns of genes from supplementary tables. Genes are given as human symbols even where the study used another organism, and not in the table's order.

Column: AGE-50-569-s002.xlsx-Disease_and_Performance-Unnamed_1
Caption: Genomic, coding and protein sequence coordinates are in **Table S2**  Table S2 Genetics variants underlying disease and performance traits in the horse  Click here for additional data file
Genes (28): ACAN, AR, B3GALNT2, B4GALT7, CLCN1, DDB2, DMRT3, GBE1, GYS1, HOXD3, ITGA2B, KRT25, LAMA3, LAMC2, MSTN, MUTYH, MYH1, PLOD1, PPIB, PRKDC, RYR1, SCN4A, SERPINB11, SHOX, SLC5A3, SP6, SRY, ST14

Column: AGE-50-569-s001.xlsx-Coat_color-Unnamed_1
Caption: pleiotropic effects are in bold; details for genomic, coding and protein coordinates are in **Table S1**  Table S1 Genetic variants identified for traits influencing pigmentation  Click here for additional data file
Genes (18): ASIP, EDNRB, IKBKG, KIT, KRT25, MBTPS2, MC1R, MITF, MYO5A, PAX3, PMEL, RFWD3, SLC24A5, SLC36A1, SLC45A2, STX17, TBX3, TRPM1
